Paper: PMC5618073
Source: Rummagene, which extracts columns of genes from supplementary tables. Genes are given as human symbols even where the study used another organism, and not in the table's order.

Column: antioxidants-06-00045.nxml--Gene_or_Nearest_Gene
Caption: like myeloperoxidase [55], speaking to the connection between vitamin E, oxidative stress, and AD. **Table 2**  Genome-wide association study (GWAS)-determined single nucleotide polymorphisms (SNPs) associated with alpha-tocopherolBUD13, ZNF259, APOA5APOA5CYP4F2SCARB1NKAIN3SUGP1TM6SF2TTPAMyeloperoxidase
Genes (7): TTPA, TM6SF2, APOA5, SCARB1, CYP4F2, NKAIN3, SUGP1
